Source: Rummagene, which extracts columns of genes from supplementary tables. Genes are given as human symbols even where the study used another organism, and not in the table's order.

Genes (7): ACVR2A APC TP53 TGFBR2 KRAS RNF43 BRAF
Column: PATH-257-39-s001.doc-0-Organoid_lines
Caption: established. The clinicopathological characteristics of the nine patients are indicated in supplementary material, Table **S1**  Figure S1. The results of CIMP analysis for RNF43 frameshift mutant organoid cells Figure S2. Wnt ligand and R‐spondin dependency of RNF43 frameshift mutant organoid cells Figure S3. Biological characteristics of RNF43 frameshift mutant CRC cells Figure S4. Suppression of RNF43 frameshift mutant tumor development by PORCN inhibitor Table S1. Clinicopathological characteristics of CRC patients Table S2. Mutation variants and characteristics of CRC organoids Table S3. Activated upstream regulators in APC‐deleted CRCs compared with RNF43 truncation mutation CRCs (IPA)  Click here for additional data file

Paper: PMC9314865
